Paper: PMC12031519
Gene lists read by software from the paper's tables and supplementary files (Rummagene). Names were converted to human gene symbols, whatever the organism studied; row order is not kept.

Column: toxics-13-00248.nxml-Table_1-Gene_Name
Genes (8): IL6, IL10, TLR4, IL2, MUC2, TJP1, MUC5AC, IL4
